Paper: PMC8070146
Source: Rummagene, which extracts columns of genes from supplementary tables. Genes are given as human symbols even where the study used another organism, and not in the table's order.

Column: molecules-26-02200.nxml--Pooled_Fractions
Caption: The fractions were airdried and weighed on an analytical balance (entris224, Sartorius, Goettingen, Germany) (**Table 3**)  Column chromatography fractionation of the CHCl3-MeOH extractF1F2F3F4F5F6F7F8F9F10F11F12F13
Genes (10): F11, F9, F5, F2, F12, F7, F8, ATP5PF, F10, F3
